Paper: PMC7069055
Gene lists read by software from the paper's tables and supplementary files (Rummagene). Names were converted to human gene symbols, whatever the organism studied; row order is not kept.

Column: 12864_2020_6602_MOESM1_ESM.docx-0-Gene_symbol
Caption: and nucleic acid metabolism, lipid metabolism, and stress, among others (Fig. 5; Additional file **1**)  Additional file 1: Table S1. genes differentially regulated in Dryophytes chrysoscelis compared to warm animals with corresponding gene symbol, UniprotID, Transcript ID, and fold-change in each treatment. Table S2. genes differentially expressed in frozen Dryophytes chrysoscelis, relative to cold animals, with corresponding gene symbol, UniprotID, Transcript ID, and fold-change
Genes (33): DGAT1, ACAD10, GPAT4, HSPA5, PJA2, GCKR, NFE2L2, G6PC1, HSPA1A, ACACB, PDK2, GAPDH, GLUD1, PHKG2, HSPH1, DUSP10, SLC2A8, SOX30, GPT2, CAT, SLC5A9, RBBP6, PFKM, CASP3, UBE2D1, STAT2, GSTO1, HK2, EEF1A1, EHHADH, DGAT2, HSP90AA1, GK5
